Paper: PMC3924580
Source: Rummagene, which extracts columns of genes from supplementary tables. Genes are given as human symbols even where the study used another organism, and not in the table's order.

Column: v1.xml-Table_1-Symbol
Genes (24): BST2, CCL5, CCL8, CD38, CFB, CXCL10, CXCL11, GBP4, HERC5, IDO1, IFI27, IFI6, IFIT2, IFIT3, IL18BP, IL6, ISG20, MX2, OAS1, OAS2, OASL, RSAD2, TNFSF10, TNFSF13B

Column: v1.xml-Table_2-Symbol
Genes (28): ACO1, APPL2, ARB2A, ASNS, DDIT4, EIF4B, FAM171A1, FBN2, FEZ1, GALNT11, GSTM1, GSTM2, IARS1, KDELR3, LAMA2, LTA4H, MAGED1, MFAP5, MTURN, PCYOX1, PHGDH, POSTN, PRKCA, PSAT1, RCN2, SGCD, TTC3, VAT1
